Paper: PMC13543034
Source: Rummagene, which extracts columns of genes from supplementary tables. Genes are given as human symbols even where the study used another organism, and not in the table's order.

Column: v1.xml-Table_1-Name
Genes (18): TNF ELAVL1 LDHA CXCL8 IL1B PGK1 CD63 MRC1 IFIT1 MX1 GAPDH OAS1 SLC2A1 CD163 RHOA PFKL HIF1A ISG15
